Gene lists read by software from the paper's tables and supplementary files (Rummagene). Names were converted to human gene symbols, whatever the organism studied; row order is not kept.

Genes (1659): AAAS, AARSD1, ABI2, ABI3, ABRACL, ACAD11, ACAP1, ACE, ACIN1, ACP2, ACRBP, ACSL5, ACVR2B, ADA, ADA2, ADAM28, ADAMTS13, ADAP1, ADAP2, ADGRA3, ADGRB2, ADGRE2, ADGRG5, ADGRL1, ADNP, ADPGK, AEBP2, AFF4, AGAP4, AGBL3, AGBL5, AGO2, AGO3, AGTRAP, AHCTF1, AIF1, AKR1A1, AKR1B1, ALMS1, ALOX5, ALOX5AP, AMER1, AMN1, AMT, ANGEL2, ANKAR, ANKRA2, ANKRD22, ANKRD26, ANKRD36, ANKRD36B, ANKRD36C, ANKRD6, ANO8, ANXA11, ANXA2, ANXA7, AOAH, AP1B1, APBB1IP, APBB3, APOBEC3G, APOBEC3H, APOBR, APOL1, APOL3, ARAP2, ARB2A, ARHGAP15, ARHGAP18, ARHGAP25, ARHGAP27, ARHGAP30, ARHGAP4, ARHGAP45, ARHGAP9, ARHGDIB, ARHGEF17, ARHGEF9, ARID1B, ARID2, ARID4B, ARL10, ARL11, ARL17A, ARL17B, ARMC1, ARMCX4, ARPC1B, ARPC2, ARPC3, ARPC4, ARPP19, ARRB1, ARRB2, ARRDC5, AS3MT, ASGR2, ASXL1, ATAT1, ATF7, ATG7, ATL2, ATN1, ATP6V0D1, ATP6V0E1, ATP9A, ATRIP, AUTS2, B2M, B3GALNT2, B4GALNT4, BAHD1, BATF, BAX, BAZ2B, BBS1, BCL2A1, BCL3, BDP1, BEND3, BFSP1, BIN2, BLOC1S2, BLVRA, BLVRB, BMP2K, BMPR1A, BPTF, BRD3, BRD8, BRI3, BRSK1, BRWD1, BSN, BTBD7, BTK, BTLA, BTN3A2, C11orf42, C14orf93, C16orf54, C17orf113, C17orf75, C18orf32, C19orf44, C1QA, C1QB, C1QC, C1R, C1S, C1orf162, C1orf74, C2, C20orf96, C2CD5, C2orf92, C3, C3AR1, C5AR1, CABP4, CABYR, CACNA1C, CACNA1H, CACNB3, CALHM6, CAMSAP1, CAMSAP2, CARD11, CARD16, CARD6, CARD9, CARF, CASC3, CASKIN1, CASP1, CASP10, CASP4, CASP5, CASP8AP2, CASS4, CATSPERE, CBFA2T2, CBX1, CBX5, CBX8, CC2D2A, CCDC120, CCDC121, CCDC138, CCDC14, CCDC142, CCDC180, CCL13, CCL2, CCL23, CCL3, CCL3L1, CCL4, CCL4L2, CCL5, CCL8, CCM2, CCNB1IP1, CCNT1, CCNT2, CCR1, CCR2, CCR5, CCRL2, CD14, CD163, CD163L1, CD180, CD1D, CD2, CD200R1, CD209, CD247, CD27, CD28, CD300A, CD300C, CD300LF, CD33, CD37, CD38, CD3D, CD3E, CD3G, CD4, CD40, CD48, CD5, CD52, CD53, CD6, CD68, CD69, CD72, CD74, CD80, CD84, CD86, CD8A, CD8B, CD93, CD96, CDAN1, CDC42BPA, CDIN1, CDK20, CDKN1B, CEACAM21, CEACAM3, CEACAM4, CEBPB, CEBPE, CELF1, CENPV, CEP295, CEP44, CEP57, CEP68, CEP70, CEP78, CEP95, CEP97, CFAP44, CHD2, CHERP, CHST13, CIART, CIB2, CIC, CIITA, CIROZ, CLASP1, CLEC10A, CLEC12A, CLEC4D, CLEC4E, CLEC7A, CLEC9A, CLHC1, CLIC1, CLIP3, CLK2, CLPX, CMKLR1, CMTM7, CNDP2, CNTLN, COIL, COL4A5, COMMD9, COQ7, CORO1A, CORO7, COTL1, COX20, CPAP, CPSF7, CPVL, CR1, CRAMP1, CREB3L4, CREBBP, CREBZF, CRMP1, CRTAM, CRY1, CRYBB1, CRYZL1, CSAD, CSF1, CSF1R, CSF2RA, CSF2RB, CSF3R, CSK, CSNK2A1, CST7, CSTA, CTDSPL2, CTF1, CTPS2, CTSA, CTSB, CTSC, CTSD, CTSS, CTSW, CTSZ, CUL5, CXCL10, CXCL16, CXCR3, CXCR4, CXCR6, CXorf65, CYB561, CYB561D2, CYBA, CYBB, CYBC1, CYP2D6, CYRIB, CYTH1, CYTH4, CYTIP, DAB2, DAB2IP, DACT3, DBF4B, DCAF16, DCAF17, DCAKD, DCDC2B, DDX17, DDX39B, DDX42, DDX59, DECR2, DEF6, DENND1C, DENND2D, DGCR8, DHX30, DHX40, DIDO1, DIP2C, DLG3, DMTF1, DMXL1, DNAH14, DNAI7, DNAJC18, DNAJC5B, DNASE1, DNM1L, DNMT3A, DOCK2, DOCK8, DOK1, DOK2, DOK3, DOP1A, DPEP2, DPF2, DPYD, DRAM2, DSTYK, DTL, DVL2, DYNC2I1, DYRK1A, DZIP3, E4F1, EAF2, EBF4, EBI3, ECHDC3, ECSCR, EDC3, EDEM2, EDRF1, EFCAB13, EFHD2, EHD4, EIF2D, EIF4A2, EIF4B, EIF4ENIF1, EMB, EMSY, ENG, EP400, EPC2, EPHX2, EPM2AIP1, EPSTI1, EPX, ETAA1, ETHE1, EVI2A, EVI2B, EXOC7, F13A1, FAHD2B, FAM161A, FAM168A, FAM168B, FAM177B, FAM185A, FAM20A, FAM219B, FAM227B, FAM228B, FAM241B, FAM53C, FAM78A, FAM8A1, FAN1, FANCL, FAT3, FBRSL1, FBXL7, FBXO17, FBXO21, FBXO28, FBXO6, FBXO9, FCAR, FCER1G, FCGR1A, FCGR2A, FCGR2B, FCGR3A, FCGRT, FCN1, FCRL6, FERMT3, FGD2, FGD3, FGR, FKBP15, FLT3LG, FLVCR1, FMNL1, FNBP4, FOLR2, FOXK1, FOXP4, FPR1, FPR2, FPR3, FRMD4B, FTH1, FTL, FUCA1, FUOM, FUT7, FYB1, GABBR1, GALM, GARNL3, GATAD2B, GBGT1, GBP4, GBP5, GCA, GCFC2, GCH1, GCN1, GDAP1, GEMIN5, GFI1, GFM2, GGT5, GGT7, GGTA1, GIMAP1, GIMAP2, GIMAP4, GIMAP6, GIMAP7, GIMAP8, GJA4, GKAP1, GLA, GLRX, GMFG, GMIP, GNA15, GNAI2, GNG10, GOLGA6L9, GOLGA8N, GOLGA8R, GON4L, GOSR1, GPALPP1, GPATCH2, GPATCH8, GPLD1, GPR132, GPR135, GPR141, GPR160, GPR161, GPR171, GPR183, GPR34, GPR65, GPR75, GPR82, GPR84, GPRASP1, GPRASP2, GPRASP3, GPSM3, GPX1, GRAP2, GRB2, GRIK5, GRK3, GRN, GSDMA, GSTA4, GSTO1, GTF2I, GTF2IRD1, GTF2IRD2, GTF2IRD2B, GTF3C3, GVQW3, GYPC, GZMA, GZMB, GZMH, GZMK, GZMM, H3-3A, H3-4, HACE1, HAS1, HAVCR2, HBEGF, HCFC1, HCK, HCLS1, HCST, HDAC5, HEATR3, HEATR4, HECTD2, HERC2, HERPUD1, HEXA, HEY2, HFE, HHEX, HK3, HLA-A, HLA-B, HLA-C, HLA-DMA, HLA-DMB, HLA-DOA, HLA-DPA1, HLA-DPB1, HLA-DQA1, HLA-DQA2, HLA-DQB1, HLA-DQB2, HLA-DRA, HLA-DRB1, HLA-DRB5, HLA-E, HLA-F, HLCS, HNRNPA3, HNRNPH3, HNRNPU, HSD3B7, IARS2, ICA1L, ICAM2, ICAM3, ICE2, ICOS, IDH1, IFI16, IFI27, IFI30, IFI35, IFITM2, IFITM3, IFNAR1, IFNAR2, IFNGR2, IFT140, IFT172, IFT38, IGFBP4, IGFLR1, IGSF6, IKBKE, IKZF1, IKZF3, IL10RA, IL10RB, IL12RB1, IL12RB2, IL15, IL15RA, IL16, IL18, IL18BP, IL18RAP, IL1RN, IL21R, IL27, IL2RA, IL2RB, IL2RG, IL32, IL4I1, IL7R, IL9R, ILF3, INO80D, INPP5A, INPP5D, INPPL1, INTS3, INTS7, IPO9, IRAK1BP1, IRF1, IRF5, IRF7, IRF8, ISG20, ISYNA1, ITGAL, ITGAM, ITGAX, ITGB2, ITGB7, ITK, ITM2B, JAML, JMJD7-PLA2G4B, JMY, JRK, KANK2, KANSL1, KANSL1L, KAT2A, KAT6B, KAT7, KBTBD7, KCNAB2, KCNJ5, KCNQ1, KCTD15, KCTD7, KDM3B, KDM4B, KHDC1, KHDC4, KHDRBS1, KIAA0930, KIAA1328, KIAA1614, KIAA1958, KIF27, KIF3A, KIFC2, KIR2DL4, KLHDC9, KLHL11, KLHL25, KLHL27, KLHL42, KLHL6, KLRB1, KLRC1, KLRD1, KLRG1, KMO, KMT2A, KMT2C, KMT5B, KRABD3, KYNU, L3MBTL1, LACC1, LACTB, LAIR1, LANCL1, LAP3, LAPTM5, LASP1, LAT2, LBR, LCK, LCP1, LCP2, LDB1, LDOC1, LENG8, LGALS9, LGMN, LIG3, LILRA1, LILRA2, LILRA5, LILRA6, LILRB1, LILRB2, LILRB3, LILRB4, LILRB5, LIMD2, LIN9, LIPA, LIPM, LIX1L, LMO2, LMTK2, LPAR5, LPAR6, LPXN, LRCH2, LRIG2, LRP5, LRPPRC, LRRC14, LRRC25, LRRC37B, LRRC49, LRRC57, LRTOMT, LSM10, LSM11, LSP1, LST1, LTA, LUC7L2, LUC7L3, LY6G5B, LY75, LY86, LY9, LY96, LYL1, LYN, LYRM7, LYSMD1, LYZ, MAGEE1, MAN2B1, MANBA, MAP2K7, MAP3K11, MAP3K8, MAP4K1, MAP4K3, MAP4K5, MAPK13, MAPKBP1, MARCHF1, MATCAP1, MATR3, MAU2, MBD5, MBTD1, MCOLN1, MDH1B, MDM4, MED12, MEDAG, MEFV, MEIS2, METRNL, MFNG, MFSD1, MFSD12, MGA, MGAT1, MGAT4A, MIB1, MILR1, MIPOL1, MKNK1, MKS1, MLKL, MLLT1, MLLT10, MNDA, MOB3C, MPDZ, MPEG1, MPL, MPP1, MPP2, MRC1, MRE11, MRI1, MS4A14, MS4A4A, MS4A4E, MS4A6A, MS4A7, MSH2, MSH3, MSH5, MSH6, MSL1, MSR1, MST1, MTA1, MTA3, MTERF2, MTMR11, MTMR4, MTNAP1, MTR, MVP, MXI1, MYCBPAP, MYD88, MYEF2, MYO15B, MYO19, MYO1F, MYO1G, MYO7A, MZF1, NAA16, NAAA, NAGA, NAGK, NAGPA, NAIP, NANS, NAV2, NCAM1, NCF1, NCF2, NCF4, NCKAP1L, NCR1, NCR3, NECAB3, NECAP2, NEU3, NFAM1, NFATC4, NFIX, NFKBIE, NFRKB, NFYC, NGRN, NHLRC2, NINJ1, NINL, NIPSNAP3B, NKG7, NKTR, NLRC4, NLRP12, NLRP3, NME4, NMI, NNMT, NPC2, NPHP3, NPL, NR1H3, NR2C2, NRBF2, NRBP2, NRROS, NRSN2, NTN3, NUCKS1, NUDT18, NUMA1, NUP133, NVL, OAZ1, OBSL1, OCRL, ODAD1, OGT, ORC2, ORC4, OSGEPL1, OSM, OSTF1, OTUD3, OTUD7B, OTULINL, P2RY10, P2RY13, P2RY6, P2RY8, PABPC1L, PACSIN3, PAN2, PAPSS2, PARD3, PARP2, PARVG, PATJ, PATZ1, PAWR, PAXBP1, PAXIP1, PCBD2, PCDH12, PCIF1, PCMTD1, PDCD7, PDPK1, PDZRN3, PECAM1, PEX1, PGAP1, PHC1, PHF12, PHF2, PHF21A, PHF3, PHKA2, PHOSPHO2, PI4K2A, PIAS2, PIAS3, PIK3AP1, PIK3CD, PIK3R5, PIK3R6, PILRA, PIP4K2B, PIP5K1A, PJVK, PKD1, PKN2, PLA2G15, PLA2G6, PLAAT4, PLAU, PLB1, PLCB2, PLCG2, PLEK, PLEKHB2, PLEKHG3, PLEKHH3, PLEKHM2, PLEKHO2, PLK3, PLTP, PLXND1, PM20D2, PMS1, PNMA8A, PNN, PNP, POGZ, POLI, POU2F1, PPA1, PPIG, PPOX, PPP1R18, PPP4R3B, PRDM11, PRDM5, PRDX1, PREPL, PREX1, PRF1, PRKCH, PRPF39, PRPF40B, PRR13, PRRC2A, PRRT2, PRSS27, PRSS36, PRTFDC1, PRUNE1, PSAP, PSIP1, PSMB10, PSMB8, PSMB9, PSME2, PTAFR, PTBP2, PTCRA, PTGES, PTPN18, PTPN22, PTPN6, PTPN7, PTPRC, PTPRJ, PUM1, PUM2, PYCARD, PYHIN1, RAB20, RAB2B, RAB3GAP2, RAB5C, RABGAP1, RABL2A, RAC2, RAD17, RAD52, RAI1, RALGAPA1, RALGPS1, RAP2B, RAPGEFL1, RASAL3, RASGRP1, RASGRP4, RASSF4, RASSF5, RAVER2, RB1, RBBP5, RBBP6, RBFOX2, RBFOX3, RBM12B, RBM14, RBM14-RBM4, RBM33, RBM39, RBM4, RBM47, RBM4B, RBM5, RBM6, RBMX, RCCD1, RCOR3, RCSD1, RELT, RENBP, REV1, RGS1, RGS18, RGS19, RHBDF2, RHOA, RHOG, RHOH, RIC3, RIC8B, RIF1, RILP, RIPK3, RNASE1, RNASE6, RNASEK, RNASET2, RNF13, RNF130, RNF144B, RNF149, RNF166, RNF19B, RNF38, RNH1, RNPC3, RNPEPL1, RO60, RPAP1, RPAP2, RPRD1A, RPRD2, RPTOR, RSBN1L, RSKR, RTF1, RTL6, RTN4R, RTTN, RUNX1, RUSF1, RYK, S100A11, S100A9, S100Z, S1PR4, SALL2, SAMD13, SAMHD1, SAMSN1, SASH3, SAT1, SCAI, SCAMP2, SCAPER, SCIMP, SCMH1, SCML2, SCO2, SDR39U1, SEC61A2, SECTM1, SELENOF, SELPLG, SEMA4A, SEMA6A, SENP6, SENP7, SENP8, SEPTIN5, SERHL2, SERPINA1, SERPINB1, SERPINB9, SERTAD4, SETBP1, SETD1B, SETD2, SETD5, SETD6, SETDB1, SETMAR, SF3A2, SF3B1, SH2B1, SH2B3, SH2D2A, SH2D3C, SH3BGRL3, SH3BP1, SH3TC1, SIGLEC1, SIGLEC10, SIGLEC14, SIGLEC5, SIGLEC7, SIGLEC9, SIN3A, SIN3B, SIPA1, SIRPA, SIRPB1, SIRPB2, SIRPD, SIRPG, SIRT5, SIT1, SIX5, SKAP1, SKIDA1, SLA, SLA2, SLAMF1, SLAMF6, SLAMF7, SLAMF8, SLC10A5, SLC1A5, SLC22A5, SLC25A23, SLC25A27, SLC25A29, SLC25A36, SLC29A3, SLC2A11, SLC2A6, SLC31A2, SLC38A7, SLC41A1, SLC43A2, SLC4A3, SLC7A7, SLC9A1, SLC9A9, SLCO2B1, SLFN12L, SLFN5, SLFNL1, SMAD4, SMAD5, SMAP2, SMARCC1, SMIM45, SMIM8, SMPDL3A, SNAI3, SNAPC3, SNRNP200, SNX11, SNX16, SNX20, SNX8, SOCS7, SOWAHD, SOX12, SOX6, SP140, SPAG16, SPATA20, SPATA31H1, SPATC1, SPATS2, SPDYA, SPDYE18, SPDYE5, SPI1, SPIN1, SPIN3, SPIN4, SPIRE2, SPN, SPNS3, SPTBN4, SQOR, SRCIN1, SREK1, SRGN, SRP9, SRRM1, SRRM2, SRSF11, SS18L1, SSBP2, ST8SIA4, STAB1, STAG2, STARD6, STAT4, STK10, STK33, STK35, STK36, STKLD1, STPG3, STRBP, STX11, STXBP2, SUDS3, SUGP2, SUPT20H, SUPT6H, SV2A, SYK, SYNGAP1, SYNGR2, TADA1, TAF6L, TAP1, TAP2, TAPBP, TAPT1, TAS2R4, TAS2R5, TBC1D10C, TBC1D22A, TBL1X, TBX21, TBXAS1, TCERG1, TCN2, TERF1, TFDP2, TFEC, TGFBR2, THAP5, THEMIS, THEMIS2, THNSL1, THOC2, THRA, THUMPD1, TIA1, TIGD7, TIGIT, TIPE2, TJAP1, TLCD4, TLCD4-RWDD3, TLCD5, TLE1, TLE2, TLE4, TLR1, TLR2, TLR4, TLR6, TLR7, TLR8, TM2D2, TM6SF1, TMC6, TMC8, TMED9, TMEM106A, TMEM150B, TMEM161B, TMEM168, TMEM176A, TMEM176B, TMEM179B, TMEM236, TMEM25, TMEM273, TMEM50A, TMEM68, TMEM86A, TMEM9, TMEM94, TMEM97, TMEM9B, TMIGD2, TMIGD3, TMPRSS13, TMSB4X, TMT1B, TNFRSF1A, TNFRSF1B, TNFRSF9, TNFSF10, TNFSF13, TNFSF13B, TNFSF14, TNFSF8, TNKS, TNPO2, TNRC18, TNRC6A, TNRC6B, TNRC6C, TOM1L1, TOMM20, TOR2A, TPM3, TPMT, TPP1, TPPP, TPST2, TRAF3IP3, TRAF5, TRAP1, TRAPPC13, TRAT1, TRIM14, TRIM23, TRIM33, TRIM45, TRIM46, TRIM6, TRIM8, TRMT10B, TRO, TRPC1, TRPM2, TSC1, TSC2, TSHZ1, TSLIG2, TSPAN33, TSPYL4, TSPYL5, TSSK3, TSSK4, TSTD2, TTBK2, TTC14, TTC21B, TTC23L, TTC28, TTC32, TTC36, TTC7A, TUB, TUBD1, TUBG2, TUBGCP4, TUG1, TWF2, TXK, TXNDC16, TYMP, TYROBP, U2SURP, UBAP2L, UBASH3A, UBE2F, UBE2L6, UBE3A, UBN2, UBR5, UBTD1, UBXN2B, UCP2, UGCG, UNC13D, UNC93B1, UNK, UNKL, USP19, USP21, USP22, USP30, USP51, UTP25, VAMP5, VAMP8, VAV1, VEGFC, VN1R1, VNN2, VPS37D, VPS45, VPS51, VSIG4, VSIR, WARS1, WAS, WBP1, WDFY4, WDPCP, WDR27, WDR6, WDR73, WDR88, WDR90, WEE2, WIPF1, XCL1, XCL2, XCR1, XPO1, YIPF1, YJEFN3, YOD1, YPEL1, YTHDC1, ZAP70, ZBED3, ZBP1, ZBTB10, ZBTB26, ZBTB5, ZBTB8A, ZC3H11A, ZC3H12B, ZC3H12D, ZC3H6, ZC3HAV1L, ZC4H2, ZCCHC3, ZDHHC15, ZFAND1, ZFP1, ZFP14, ZFP28, ZFP82, ZFP90, ZFX, ZIM2, ZKSCAN1, ZKSCAN2, ZKSCAN3, ZKSCAN7, ZKSCAN8, ZMAT1, ZMYM1, ZMYM3, ZMYND15, ZNF10, ZNF112, ZNF132, ZNF133, ZNF135, ZNF140, ZNF141, ZNF142, ZNF155, ZNF160, ZNF174, ZNF181, ZNF2, ZNF202, ZNF213, ZNF229, ZNF233, ZNF236, ZNF239, ZNF248, ZNF25, ZNF250, ZNF251, ZNF253, ZNF254, ZNF26, ZNF268, ZNF280D, ZNF285, ZNF286A, ZNF292, ZNF3, ZNF300, ZNF302, ZNF316, ZNF320, ZNF333, ZNF334, ZNF337, ZNF33A, ZNF33B, ZNF343, ZNF354B, ZNF382, ZNF384, ZNF391, ZNF397, ZNF407, ZNF415, ZNF417, ZNF418, ZNF419, ZNF431, ZNF432, ZNF445, ZNF446, ZNF461, ZNF462, ZNF470, ZNF471, ZNF483, ZNF493, ZNF496, ZNF497, ZNF500, ZNF501, ZNF502, ZNF512, ZNF512B, ZNF514, ZNF517, ZNF518A, ZNF519, ZNF527, ZNF528, ZNF529, ZNF532, ZNF543, ZNF546, ZNF548, ZNF549, ZNF550, ZNF551, ZNF554, ZNF558, ZNF559-ZNF177, ZNF561, ZNF568, ZNF572, ZNF573, ZNF587, ZNF594, ZNF599, ZNF605, ZNF606, ZNF610, ZNF614, ZNF615, ZNF621, ZNF623, ZNF625, ZNF626, ZNF629, ZNF638, ZNF658, ZNF660, ZNF662, ZNF664, ZNF665, ZNF667, ZNF669, ZNF677, ZNF681, ZNF682, ZNF683, ZNF692, ZNF70, ZNF711, ZNF713, ZNF730, ZNF732, ZNF736, ZNF740, ZNF75A, ZNF764, ZNF772, ZNF778, ZNF780B, ZNF782, ZNF785, ZNF789, ZNF793, ZNF8, ZNF827, ZNF83, ZNF831, ZNF835, ZNF84, ZNF853, ZNF875, ZNF891, ZNF91, ZRANB2, ZRANB3, ZSCAN1, ZSCAN12, ZSCAN18, ZSCAN21, ZSCAN23, ZSCAN26, ZSCAN30, ZSCAN32, ZXDC
Column: ccr-22-3396_supplementary_table_s3_suppts3.xlsx-Supplementary_Table_S3-Supplementary_Table_S3_DE_genes_in_C2_High_compared_with_C1_Low_subtype
Caption: Supplementary Table S3. DE genes in C2 (High) compared with C1 (Low) subtype  Click here for additional data file

Genes (10): CRAMP1, CREB3L4, DNASE1, FAHD2B, FLVCR1, GABBR1, LUC7L3, ZNF10, ZNF397, ZNF793
Column: ccr-22-3396_supplementary_table_s4_suppts4.xlsx-Supplementary_Table_S4-Supplementary_Table_S4_DE_genes_in_C3_Moderate_compared_with_C1_Low_subtype
Caption: Supplementary Table S4. DE genes in C3 (Moderate) compared with C1 (Low) subtype  Click here for additional data file

Genes (1639): AAAS, AARSD1, ABI2, ABI3, ABRACL, ACAD11, ACAP1, ACE, ACIN1, ACP2, ACRBP, ACSL5, ACVR2B, ADA, ADA2, ADAM28, ADAMTS13, ADAP1, ADAP2, ADGRA3, ADGRB2, ADGRE2, ADGRG5, ADGRL1, ADNP, ADPGK, AEBP2, AFF4, AGAP4, AGBL3, AGBL5, AGO2, AGO3, AGTRAP, AHCTF1, AIF1, AKR1A1, AKR1B1, ALMS1, ALOX5, ALOX5AP, AMER1, AMN1, AMT, ANGEL2, ANKAR, ANKRA2, ANKRD22, ANKRD26, ANKRD36, ANKRD36B, ANKRD36C, ANKRD6, ANO8, ANXA11, ANXA2, ANXA7, AOAH, AP1B1, APBB1IP, APBB3, APOBEC3G, APOBEC3H, APOBR, APOL1, APOL3, ARAP2, ARB2A, ARHGAP15, ARHGAP18, ARHGAP25, ARHGAP27, ARHGAP30, ARHGAP4, ARHGAP45, ARHGAP9, ARHGDIB, ARHGEF17, ARHGEF9, ARID1B, ARID2, ARID4B, ARL10, ARL11, ARL17A, ARL17B, ARMC1, ARMCX4, ARPC1B, ARPC2, ARPC3, ARPC4, ARPP19, ARRB1, ARRB2, ARRDC5, AS3MT, ASGR2, ASXL1, ATAT1, ATF7, ATG7, ATL2, ATN1, ATP6V0D1, ATP6V0E1, ATP9A, ATRIP, AUTS2, B2M, B3GALNT2, B4GALNT4, BAHD1, BATF, BAX, BAZ2B, BBS1, BCL2A1, BCL3, BDP1, BEND3, BFSP1, BIN2, BLOC1S2, BLVRA, BLVRB, BMP2K, BMPR1A, BPTF, BRD3, BRD8, BRI3, BRSK1, BRWD1, BSN, BTBD7, BTK, BTLA, BTN3A2, C11orf42, C14orf93, C16orf54, C17orf113, C17orf75, C18orf32, C19orf44, C1QA, C1QB, C1QC, C1R, C1S, C1orf162, C1orf74, C2, C20orf96, C2CD5, C2orf92, C3, C3AR1, C5AR1, CABP4, CABYR, CACNA1C, CACNA1H, CACNB3, CALHM6, CAMSAP1, CAMSAP2, CARD11, CARD6, CARD9, CARF, CASC3, CASKIN1, CASP1, CASP10, CASP4, CASP5, CASP8AP2, CASS4, CATSPERE, CBFA2T2, CBX1, CBX5, CBX8, CC2D2A, CCDC120, CCDC121, CCDC138, CCDC14, CCDC142, CCDC180, CCL13, CCL2, CCL23, CCL3, CCL3L1, CCL4, CCL4L2, CCL5, CCL8, CCM2, CCNB1IP1, CCNT1, CCNT2, CCR1, CCR2, CCR5, CCRL2, CD14, CD163, CD163L1, CD180, CD1D, CD2, CD200R1, CD209, CD247, CD27, CD28, CD300A, CD300C, CD300LF, CD33, CD37, CD38, CD3D, CD3E, CD3G, CD4, CD40, CD48, CD5, CD52, CD53, CD6, CD68, CD69, CD72, CD74, CD80, CD84, CD86, CD8A, CD8B, CD93, CD96, CDAN1, CDC42BPA, CDK20, CDKN1B, CEACAM21, CEACAM3, CEACAM4, CEBPB, CEBPE, CELF1, CENPV, CEP295, CEP44, CEP57, CEP68, CEP70, CEP78, CEP95, CEP97, CFAP44, CHD2, CHERP, CHST13, CIART, CIB2, CIC, CIITA, CIROZ, CLASP1, CLEC10A, CLEC12A, CLEC4D, CLEC4E, CLEC7A, CLEC9A, CLHC1, CLIC1, CLIP3, CLK2, CLPX, CMKLR1, CMTM7, CNDP2, CNTLN, COIL, COL4A5, COMMD9, COQ7, CORO1A, CORO7, COTL1, COX20, CPAP, CPSF7, CPVL, CR1, CRAMP1, CREB3L4, CREBBP, CREBZF, CRMP1, CRTAM, CRY1, CRYBB1, CRYZL1, CSAD, CSF1, CSF1R, CSF2RA, CSF2RB, CSF3R, CSK, CSNK2A1, CST7, CSTA, CTDSPL2, CTF1, CTPS2, CTSA, CTSB, CTSC, CTSD, CTSS, CTSW, CTSZ, CUL5, CXCL10, CXCL16, CXCR3, CXCR4, CXCR6, CXorf65, CYB561, CYB561D2, CYBA, CYBB, CYBC1, CYP2D6, CYTH1, CYTH4, CYTIP, DAB2, DAB2IP, DACT3, DBF4B, DCAF16, DCAF17, DCAKD, DCDC2B, DDX17, DDX39B, DDX42, DDX59, DECR2, DEF6, DENND1C, DENND2D, DGCR8, DHX30, DHX40, DIDO1, DIP2C, DLG3, DMTF1, DMXL1, DNAH14, DNAJC18, DNAJC5B, DNASE1, DNM1L, DNMT3A, DOCK2, DOCK8, DOK1, DOK2, DOK3, DOP1A, DPEP2, DPF2, DPYD, DRAM2, DSTYK, DTL, DVL2, DYRK1A, DZIP3, E4F1, EAF2, EBF4, EBI3, ECHDC3, ECSCR, EDC3, EDEM2, EDRF1, EFCAB13, EFHD2, EHD4, EIF2D, EIF4A2, EIF4B, EIF4ENIF1, EMB, EMSY, ENG, EP400, EPC2, EPHX2, EPM2AIP1, EPSTI1, EPX, ETAA1, ETHE1, EVI2A, EVI2B, EXOC7, F13A1, FAHD2B, FAM161A, FAM168A, FAM168B, FAM177B, FAM185A, FAM20A, FAM219B, FAM227B, FAM228B, FAM241B, FAM53C, FAM78A, FAM8A1, FAN1, FANCL, FAT3, FBRSL1, FBXL7, FBXO17, FBXO21, FBXO28, FBXO6, FBXO9, FCAR, FCER1G, FCGR1A, FCGR2A, FCGR2B, FCGR3A, FCGRT, FCN1, FCRL6, FERMT3, FGD2, FGD3, FGR, FKBP15, FLT3LG, FLVCR1, FMNL1, FNBP4, FOLR2, FOXK1, FOXP4, FPR1, FPR2, FPR3, FRMD4B, FTH1, FTL, FUCA1, FUOM, FUT7, FYB1, GABBR1, GALM, GARNL3, GATAD2B, GBGT1, GBP4, GBP5, GCA, GCFC2, GCH1, GCN1, GDAP1, GEMIN5, GFI1, GFM2, GGT5, GGT7, GIMAP1, GIMAP2, GIMAP4, GIMAP6, GIMAP7, GIMAP8, GJA4, GKAP1, GLA, GLRX, GMFG, GMIP, GNA15, GNAI2, GNG10, GOLGA6L9, GOLGA8N, GOLGA8R, GON4L, GOSR1, GPALPP1, GPATCH2, GPATCH8, GPLD1, GPR132, GPR135, GPR141, GPR160, GPR161, GPR171, GPR183, GPR34, GPR65, GPR75, GPR82, GPR84, GPRASP1, GPRASP2, GPRASP3, GPSM3, GPX1, GRAP2, GRB2, GRIK5, GRK3, GRN, GSDMA, GSTA4, GSTO1, GTF2I, GTF2IRD1, GTF2IRD2, GTF2IRD2B, GTF3C3, GVQW3, GYPC, GZMA, GZMB, GZMH, GZMK, GZMM, HACE1, HAS1, HAVCR2, HBEGF, HCFC1, HCK, HCLS1, HCST, HDAC5, HEATR3, HEATR4, HECTD2, HERC2, HERPUD1, HEXA, HEY2, HHEX, HK3, HLA-A, HLA-B, HLA-C, HLA-DMA, HLA-DMB, HLA-DOA, HLA-DPA1, HLA-DPB1, HLA-DQA1, HLA-DQA2, HLA-DQB1, HLA-DQB2, HLA-DRA, HLA-DRB1, HLA-DRB5, HLA-E, HLA-F, HLCS, HNRNPA3, HNRNPH3, HNRNPU, HSD3B7, IARS2, ICA1L, ICAM2, ICAM3, ICE2, ICOS, IDH1, IFI16, IFI27, IFI30, IFI35, IFITM2, IFITM3, IFNAR1, IFNAR2, IFNGR2, IFT140, IFT172, IFT38, IGFBP4, IGFLR1, IGSF6, IKBKE, IKZF1, IKZF3, IL10RA, IL10RB, IL12RB1, IL12RB2, IL15, IL15RA, IL16, IL18, IL18BP, IL18RAP, IL1RN, IL21R, IL27, IL2RA, IL2RB, IL2RG, IL32, IL4I1, IL7R, IL9R, ILF3, INO80D, INPP5A, INPP5D, INPPL1, INTS3, INTS7, IPO9, IRAK1BP1, IRF1, IRF5, IRF7, IRF8, ISG20, ISYNA1, ITGAL, ITGAM, ITGAX, ITGB2, ITGB7, ITK, ITM2B, JAML, JMJD7-PLA2G4B, JMY, JRK, KANK2, KANSL1, KANSL1L, KAT2A, KAT6B, KAT7, KBTBD7, KCNAB2, KCNJ5, KCNQ1, KCTD15, KCTD7, KDM3B, KDM4B, KHDC1, KHDC4, KHDRBS1, KIAA0930, KIAA1328, KIAA1614, KIAA1958, KIF27, KIF3A, KIFC2, KIR2DL4, KLHDC9, KLHL11, KLHL25, KLHL27, KLHL42, KLHL6, KLRB1, KLRC1, KLRD1, KLRG1, KMO, KMT2A, KMT2C, KMT5B, KRABD3, KYNU, L3MBTL1, LACC1, LACTB, LAIR1, LANCL1, LAP3, LAPTM5, LASP1, LAT2, LBR, LCK, LCP1, LCP2, LDB1, LDOC1, LENG8, LGALS9, LGMN, LIG3, LILRA1, LILRA2, LILRA5, LILRA6, LILRB1, LILRB2, LILRB3, LILRB4, LILRB5, LIMD2, LIN9, LIPA, LIPM, LIX1L, LMO2, LMTK2, LPAR5, LPAR6, LPXN, LRCH2, LRIG2, LRP5, LRPPRC, LRRC14, LRRC25, LRRC37B, LRRC49, LRRC57, LRTOMT, LSM10, LSM11, LSP1, LST1, LTA, LUC7L2, LUC7L3, LY6G5B, LY75, LY86, LY9, LY96, LYL1, LYN, LYRM7, LYSMD1, LYZ, MAGEE1, MAN2B1, MANBA, MAP2K7, MAP3K11, MAP3K8, MAP4K1, MAP4K3, MAP4K5, MAPK13, MAPKBP1, MATCAP1, MATR3, MAU2, MBD5, MBTD1, MCOLN1, MDH1B, MDM4, MED12, MEDAG, MEFV, MEIS2, METRNL, MFNG, MFSD1, MFSD12, MGA, MGAT1, MGAT4A, MIB1, MILR1, MIPOL1, MKNK1, MKS1, MLKL, MLLT1, MLLT10, MNDA, MOB3C, MPDZ, MPEG1, MPL, MPP1, MPP2, MRC1, MRE11, MRI1, MS4A14, MS4A4A, MS4A4E, MS4A6A, MS4A7, MSH2, MSH3, MSH5, MSH6, MSL1, MSR1, MST1, MTA1, MTA3, MTERF2, MTMR11, MTMR4, MTNAP1, MTR, MVP, MXI1, MYCBPAP, MYD88, MYEF2, MYO15B, MYO19, MYO1F, MYO1G, MYO7A, MZF1, NAA16, NAAA, NAGA, NAGK, NAGPA, NAIP, NANS, NAV2, NCAM1, NCF1, NCF2, NCF4, NCKAP1L, NCR1, NCR3, NECAB3, NECAP2, NEU3, NFAM1, NFATC4, NFIX, NFKBIE, NFRKB, NFYC, NGRN, NHLRC2, NINJ1, NINL, NIPSNAP3B, NKG7, NKTR, NLRC4, NLRP12, NLRP3, NME4, NMI, NNMT, NPC2, NPHP3, NPL, NR1H3, NR2C2, NRBF2, NRBP2, NRROS, NRSN2, NTN3, NUCKS1, NUDT18, NUMA1, NUP133, NVL, OAZ1, OBSL1, OCRL, OGT, ORC2, ORC4, OSGEPL1, OSM, OSTF1, OTUD3, OTUD7B, OTULINL, P2RY10, P2RY13, P2RY6, P2RY8, PABPC1L, PACSIN3, PAN2, PAPSS2, PARD3, PARP2, PARVG, PATJ, PATZ1, PAWR, PAXBP1, PAXIP1, PCBD2, PCDH12, PCIF1, PCMTD1, PDCD7, PDPK1, PDZRN3, PECAM1, PEX1, PGAP1, PHC1, PHF12, PHF2, PHF21A, PHF3, PHKA2, PHOSPHO2, PI4K2A, PIAS2, PIAS3, PIK3AP1, PIK3CD, PIK3R5, PIK3R6, PILRA, PIP4K2B, PIP5K1A, PJVK, PKD1, PKN2, PLA2G15, PLA2G6, PLAU, PLB1, PLCB2, PLCG2, PLEK, PLEKHB2, PLEKHG3, PLEKHH3, PLEKHM2, PLEKHO2, PLK3, PLTP, PLXND1, PM20D2, PMS1, PNMA8A, PNN, PNP, POGZ, POLI, POU2F1, PPA1, PPIG, PPOX, PPP1R18, PPP4R3B, PRDM11, PRDM5, PRDX1, PREPL, PREX1, PRF1, PRKCH, PRPF39, PRPF40B, PRR13, PRRC2A, PRRT2, PRSS27, PRSS36, PRTFDC1, PRUNE1, PSAP, PSIP1, PSMB10, PSMB8, PSMB9, PSME2, PTAFR, PTBP2, PTCRA, PTGES, PTPN18, PTPN22, PTPN6, PTPN7, PTPRC, PTPRJ, PUM1, PUM2, PYCARD, PYHIN1, RAB20, RAB2B, RAB3GAP2, RAB5C, RABGAP1, RABL2A, RAC2, RAD17, RAD52, RAI1, RALGAPA1, RALGPS1, RAP2B, RAPGEFL1, RASAL3, RASGRP1, RASGRP4, RASSF4, RASSF5, RAVER2, RB1, RBBP5, RBBP6, RBFOX2, RBFOX3, RBM12B, RBM14, RBM14-RBM4, RBM33, RBM39, RBM4, RBM47, RBM4B, RBM5, RBM6, RBMX, RCCD1, RCOR3, RCSD1, RELT, RENBP, REV1, RGS1, RGS18, RGS19, RHBDF2, RHOA, RHOG, RHOH, RIC3, RIC8B, RIF1, RILP, RIPK3, RNASE1, RNASE6, RNASEK, RNASET2, RNF13, RNF130, RNF144B, RNF149, RNF166, RNF19B, RNF38, RNH1, RNPC3, RNPEPL1, RO60, RPAP1, RPAP2, RPRD1A, RPRD2, RPTOR, RSBN1L, RSKR, RTF1, RTL6, RTN4R, RTTN, RUNX1, RYK, S100A11, S100A9, S100Z, S1PR4, SALL2, SAMD13, SAMHD1, SAMSN1, SASH3, SAT1, SCAI, SCAMP2, SCAPER, SCIMP, SCMH1, SCML2, SCO2, SDR39U1, SEC61A2, SECTM1, SELENOF, SELPLG, SEMA4A, SEMA6A, SENP6, SENP7, SENP8, SERHL2, SERPINA1, SERPINB1, SERPINB9, SERTAD4, SETBP1, SETD1B, SETD2, SETD5, SETD6, SETDB1, SETMAR, SF3A2, SF3B1, SH2B1, SH2B3, SH2D2A, SH2D3C, SH3BGRL3, SH3BP1, SH3TC1, SIGLEC1, SIGLEC10, SIGLEC14, SIGLEC5, SIGLEC7, SIGLEC9, SIN3A, SIN3B, SIPA1, SIRPA, SIRPB1, SIRPB2, SIRPD, SIRPG, SIRT5, SIT1, SIX5, SKAP1, SKIDA1, SLA, SLA2, SLAMF1, SLAMF6, SLAMF7, SLAMF8, SLC10A5, SLC1A5, SLC22A5, SLC25A23, SLC25A27, SLC25A29, SLC25A36, SLC29A3, SLC2A11, SLC2A6, SLC31A2, SLC38A7, SLC41A1, SLC43A2, SLC4A3, SLC7A7, SLC9A1, SLC9A9, SLCO2B1, SLFN12L, SLFN5, SLFNL1, SMAD4, SMAD5, SMAP2, SMARCC1, SMIM45, SMIM8, SMPDL3A, SNAI3, SNAPC3, SNRNP200, SNX11, SNX16, SNX20, SNX8, SOCS7, SOWAHD, SOX12, SOX6, SP140, SPAG16, SPATA20, SPATA31H1, SPATC1, SPATS2, SPDYA, SPDYE5, SPI1, SPIN1, SPIN3, SPIN4, SPIRE2, SPN, SPNS3, SPTBN4, SQOR, SRCIN1, SREK1, SRGN, SRP9, SRRM1, SRRM2, SRSF11, SS18L1, SSBP2, ST8SIA4, STAB1, STAG2, STARD6, STAT4, STK10, STK33, STK35, STK36, STKLD1, STPG3, STRBP, STX11, STXBP2, SUDS3, SUGP2, SUPT20H, SUPT6H, SV2A, SYK, SYNGAP1, SYNGR2, TADA1, TAF6L, TAP1, TAP2, TAPBP, TAPT1, TAS2R4, TAS2R5, TBC1D10C, TBC1D22A, TBL1X, TBX21, TBXAS1, TCERG1, TCN2, TERF1, TFDP2, TFEC, TGFBR2, THAP5, THEMIS, THEMIS2, THNSL1, THOC2, THRA, THUMPD1, TIA1, TIGD7, TIGIT, TIPE2, TJAP1, TLE1, TLE2, TLE4, TLR1, TLR2, TLR4, TLR6, TLR7, TLR8, TM2D2, TM6SF1, TMC6, TMC8, TMED9, TMEM106A, TMEM150B, TMEM161B, TMEM168, TMEM176A, TMEM176B, TMEM179B, TMEM236, TMEM25, TMEM273, TMEM50A, TMEM68, TMEM86A, TMEM9, TMEM94, TMEM97, TMEM9B, TMIGD2, TMIGD3, TMPRSS13, TMSB4X, TMT1B, TNFRSF1A, TNFRSF1B, TNFRSF9, TNFSF10, TNFSF13, TNFSF13B, TNFSF14, TNFSF8, TNKS, TNPO2, TNRC18, TNRC6A, TNRC6B, TNRC6C, TOM1L1, TOMM20, TOR2A, TPM3, TPMT, TPP1, TPPP, TPST2, TRAF3IP3, TRAF5, TRAP1, TRAPPC13, TRAT1, TRIM14, TRIM23, TRIM33, TRIM45, TRIM46, TRIM6, TRIM8, TRMT10B, TRO, TRPC1, TRPM2, TSC1, TSC2, TSHZ1, TSLIG2, TSPAN33, TSPYL4, TSPYL5, TSSK3, TSSK4, TSTD2, TTBK2, TTC14, TTC21B, TTC23L, TTC28, TTC32, TTC36, TTC7A, TUB, TUBD1, TUBG2, TUBGCP4, TUG1, TWF2, TXK, TXNDC16, TYMP, TYROBP, U2SURP, UBAP2L, UBASH3A, UBE2F, UBE2L6, UBE3A, UBN2, UBR5, UBTD1, UBXN2B, UCP2, UGCG, UNC13D, UNC93B1, UNK, UNKL, USP19, USP21, USP22, USP30, USP51, UTP25, VAMP5, VAMP8, VAV1, VEGFC, VN1R1, VNN2, VPS37D, VPS45, VPS51, VSIG4, VSIR, WAS, WBP1, WDFY4, WDPCP, WDR27, WDR6, WDR73, WDR88, WDR90, WEE2, WIPF1, XCL1, XCL2, XCR1, XPO1, YIPF1, YJEFN3, YOD1, YPEL1, YTHDC1, ZAP70, ZBED3, ZBP1, ZBTB10, ZBTB26, ZBTB5, ZBTB8A, ZC3H11A, ZC3H12B, ZC3H12D, ZC3H6, ZC3HAV1L, ZC4H2, ZCCHC3, ZDHHC15, ZFAND1, ZFP1, ZFP14, ZFP28, ZFP82, ZFP90, ZFX, ZIM2, ZKSCAN1, ZKSCAN2, ZKSCAN3, ZKSCAN7, ZKSCAN8, ZMAT1, ZMYM1, ZMYM3, ZMYND15, ZNF10, ZNF112, ZNF132, ZNF133, ZNF135, ZNF140, ZNF141, ZNF142, ZNF155, ZNF160, ZNF174, ZNF181, ZNF2, ZNF202, ZNF213, ZNF229, ZNF233, ZNF236, ZNF239, ZNF248, ZNF25, ZNF250, ZNF251, ZNF253, ZNF254, ZNF26, ZNF268, ZNF280D, ZNF285, ZNF286A, ZNF292, ZNF3, ZNF300, ZNF302, ZNF316, ZNF320, ZNF333, ZNF334, ZNF337, ZNF33A, ZNF33B, ZNF343, ZNF354B, ZNF382, ZNF384, ZNF391, ZNF397, ZNF407, ZNF415, ZNF417, ZNF418, ZNF419, ZNF431, ZNF432, ZNF445, ZNF446, ZNF461, ZNF462, ZNF470, ZNF471, ZNF483, ZNF493, ZNF496, ZNF497, ZNF500, ZNF501, ZNF502, ZNF512, ZNF512B, ZNF514, ZNF517, ZNF518A, ZNF519, ZNF527, ZNF528, ZNF529, ZNF532, ZNF543, ZNF546, ZNF548, ZNF549, ZNF550, ZNF551, ZNF554, ZNF558, ZNF559-ZNF177, ZNF561, ZNF568, ZNF572, ZNF573, ZNF587, ZNF594, ZNF599, ZNF605, ZNF606, ZNF610, ZNF614, ZNF615, ZNF621, ZNF623, ZNF625, ZNF626, ZNF629, ZNF638, ZNF658, ZNF660, ZNF662, ZNF664, ZNF665, ZNF667, ZNF669, ZNF677, ZNF681, ZNF682, ZNF683, ZNF692, ZNF70, ZNF711, ZNF713, ZNF730, ZNF732, ZNF736, ZNF740, ZNF75A, ZNF764, ZNF772, ZNF778, ZNF780B, ZNF782, ZNF785, ZNF789, ZNF793, ZNF8, ZNF827, ZNF83, ZNF831, ZNF835, ZNF84, ZNF853, ZNF891, ZNF91, ZRANB2, ZRANB3, ZSCAN1, ZSCAN12, ZSCAN18, ZSCAN21, ZSCAN23, ZSCAN26, ZSCAN30, ZSCAN32, ZXDC
Column: ccr-22-3396_supplementary_table_s8_suppts8.xlsx-Supplementary_Table_S8-Supplementary_Table_S8_Annotation_for_the_biotypes_of_DE_transcriptome_between_low_and_high_TIILs_subtypes
Caption: Supplementary Table S8. Annotation for the biotypes of DE transcriptome between low and high TIILs subtypes  Click here for additional data file

Paper: PMC10543973 (part 1 of 2)
